Paper: PMC11910227
Source: Rummagene, which extracts columns of genes from supplementary tables. Genes are given as human symbols even where the study used another organism, and not in the table's order.

Column: jci-135-181671-s217.xlsx-Sheet1-GeneSymbol
Genes (1013): JUP HSP90B1 BAP1 TCEAL7 NCOA5 NPRL2 PIN1 FSTL1 FAS TSPAN13 PEG3 CLU PLA2R1 MZB1 CSNK1A1 GSTP1 CBL BRCA2 RASSF2 SAFB PPP2CB SIK1 TIMP3 RITA1 NR1I2 DMD SUZ12 MAP3K8 ESRRB TNK1 PNN GLS2 PYCARD TBX5 PLAAT3 MBD4 MT1F TGFBR3 DUSP9 CTDSPL PANX2 BLNK ASS1 EI24 PCDHGC3 HNF4A CCNDBP1 CTCF WNT7A TRIM62 DLC1 PRKN RNASET2 ARG1 TP53BP2 PER2 MUS81 PTPRK DLK1 SOX1 NR4A1 HCAR2 ING2 KIF7 FLCN GPC5 TRIM31 RNASEL HLTF PLK1 SSBP2 MTUS1 NEURL1 HSPB7 IRF1 E2F3 GNMT DIDO1 TWIST2 DIRAS3 ING1 DAPK3 CADM2 TUSC2 STAT1 KDM8 SKIL EAF2 ZBTB7C ST13 THBS1 KDM5A AXIN1 VEZT PAIP2 BRINP1 KIF1B NKX3-1 ESR2 AZGP1 SIRT6 IER3 CYLD FBXW7 CHUK PDS5B WNK2 NRSN2 FRK PTPN6 NFATC2 GADD45A GGNBP2 RNF180 ATMIN RBMS3 LRRC4 SOX11 POU2F3 MAX SOX15 WWOX SAMD9L PAX5 GREM1 MYO1A CHD5 NFKB1 HIPK2 KLF10 FOXO3 WFDC1 SHISA3 PRKAA2 ARMC10 LTF USP33 PLCB3 VPS53 MXI1 RANBP9 TP53BP1 ANXA1 MT1G EGLN1 FYRD1 HTRA2 GKN1 RBM14 CFTR FANCG IRF5 FAT1 DIRAS1 ING3 ALDH1A2 IRF8 SMAD2 LAT2 OSGIN1 HIVEP1 BATF2 HIF1A CAPG MINDY3 RBL2 ERF FBLN1 TRIM35 PPARA BLID AFAP1L2 EFNA5 FBXL13 NIT2 NPM1 TRIM32 RINT1 RASL11A RTN4 NBN FOXC1 NGFR SH2B3 SERPINI2 CNDP2 EIF3F GPC3 SFRP1 RBBP7 AIM2 THRB NTRK3 TTC4 DEUP1 SMARCB1 KANK1 LXN CASP8 MTAP RASSF1 EPHB2 ZNF185 CACNA2D3 ST7 NDRG4 TNFSF12 FOXA2 BRCA1 CHST10 PDCD5 ONECUT1 KDM3A EBF3 BMP10 RASL10B ALPL ASCL1 DDB2 PTCH1 FLT3 YAP1 SAFB2 DCDC2 KRIT1 G0S2 BCL10 CAVIN3 DKK1 RUNX1 PRICKLE1 CASP5 GADD45B CD4 XRCC5 FZR1 TES ID4 WDR11 SPI1 GSN TRIM13 DMTF1 BAX MSH2 NEDD4L GLIPR1 UBE2QL1 PF4 FOXD3 PRKCE CREBBP FBXO32 ETV6 SRPX LATS2 LIN9 RTN4IP1 CABLES1 AMER1 DND1 NDST4 UBE4B TCHP PIAS1 KL GTPBP4 NSD3 LIFR SMARCA4 BMP4 AIMP2 RBM6 PRDM11 GABARAP LRIG1 CHEK1 ZNF292 RECK PTPRC TRIM24 MAD1L1 WNT11 GATA4 TRIM3 DNAJB1 CYB561D2 EPHB6 CEACAM1 PEBP1 ZC3H10 MME ACHE NRF1 ABI2 CCAR2 BIK APC ROR2 CADM4 SYK HIVEP3 CDH11 THY1 PROX1 CCAR1 PGR VSNL1 CBX5 ZBTB48 MARVELD1 BECN1 SMARCC1 RCHY1 ARB2A KLK6 LEFTY2 EXTL1 SOD2 HOMER2 BRSK1 EXT1 ITGA5 ZHX2 SLIT2 BTG4 RNF144A SIRT1 NHERF1 ETS2 LRIG3 AIP EGLN3 LZTS1 EZH2 CITED2 RUNX2 UNC5B GNAT1 MYH9 CUX1 CXCL10 NRBP1 IFI16 SPTBN1 PRDM2 KCNRG SMAD4 UCHL1 CTNNA2 STUB1 MLH1 E2F1 PRR5 GSTT1 THRA UNC5C CXCR2 H2AX NDRG1 DNAJC11 EDA2R FRS3 FADD NME1 PTPRD LRP1B RASAL1 SFN CMTM3 HOXB13 VDR RAD23B PKNOX1 IGFBP7 PDCD4 MCM9 MLH3 PML ZFP36L2 BIN1 ING4 ANXA7 EEF1E1 DSC3 PTEN NDN HSPD1 ARMC5 PTPRT LHX6 PRODH PCDH8 TSPAN32 NPAS2 PAX6 MNT SIRT4 OSCP1 CTNNA3 DNMT1 PRKCB PTPN1 CHFR PEA15 TUSC1 GLI1 PTPRJ NOP53 HEPACAM SYNPO2 E2F2 FBP1 CDK2AP1 PDX1 HBP1 CDX2 IRAG2 CYB5A S100A11 PPP2CA DUSP1 GPX3 PAX4 EHF KAT5 THSD1 CXXC4 RNF111 RHOB JDP2 GPRC5A EGR2 RPS6KA2 DUSP22 TMEFF1 CLDN23 NUP98 ADAMTS8 STK10 L3MBTL4 ITGB1 EED CDK6 MOB1B SHQ1 EYA4 EDNRB MST1 S100A2 AGTR1 FOXP3 NOTCH1 SFRP2 CDKN1B RPS6KA6 PIWIL2 ADARB1 ILK TMPRSS6 PRDM4 SGMS1 EPB41 DKK3 RAB7A PAEP IGFBPL1 FLNA PLXNC1 HDAC1 LOX PTCH2 CCN6 SCUBE2 ARL11 SPRY4 DUSP6 TNFRSF10A GRIN2A MSMB AXIN2 ZNF668 RASSF8 GAS1 SEMA3B ARID1A AMH DMBT1 PPP1CA CD44 TSG101 NR4A3 RPRM EXTL2 CREB3L1 DIABLO UBIAD1 EPHB3 CYB5R2 CAMK2N1 FABP3 POU6F2 CBFA2T3 PPP2R2C AKAP12 GJB2 BCL2L11 SCYL1 PLAAT4 XPO5 PLCE1 SLX4 CDH5 IL24 RHOBTB2 RBP1 RND3 DLEC1 THBD PHACTR4 PLK2 KMT2C SFRP5 UIMC1 PPP1R1B EAF1 CASP2 FOXO6 AHRR NOTCH2 BEX2 TSSC4 DCN PRDM5 IFT88 CNOT3 RPA1 DDR2 EMP1 AIMP1 BLCAP WT1 NR0B2 VIM ADAMTS18 CREM XAF1 KISS1 CDKN1C ECRG4 IRF3 CCDC136 TREX2 HACE1 GBP1 PAFAH1B1 TPTE2 PLK5 BMAL1 SETD2 PCDH17 RAP1A CDH1 UHRF2 EMP2 NOL7 HPGD NUPR1 LLGL1 ATR PRDM1 PLD1 VWA5A RAP1GAP TCF3 ING5 RBBP8 DOK1 EXT2 SUFU PARK7 IKZF1 IGFBP3 TANK EPHA2 STRADA MARCKS GSK3B SYNM AHCYL1 PHLDA2 UVRAG DAPK1 CST5 SMYD4 LGALS7 DENND2D IGF2R GADD45G BMPR1A SCRIB DDX3X STAT5A CRNN AIF1 SDHB SPOP HOPX NF2 BMF TGFB1 ZFHX3 AHNAK PTPN23 IGFBP4 HACD4 DNMT3B CTCFL CDKN2B NDRG2 FH ELOA ZNF366 CADM1 TGM3 ALOX15B CDKN2A EPHA3 BTK ACY1 ZIC1 ROBO1 MAPK10 SDHD HIRA ITGAV TNFRSF18 FUS TGFBR2 ZBTB16 NNAT CXXC5 CDKN1A PKD1 MTSS1 YPEL3 SIRT2 DAPK2 RBL1 LIMA1 CLDN1 DPH1 CUL2 RUNX3 RAD51C OPCML HECA RBM5 GSDME SASH1 IL17A MST1R ITGA7 SCGB3A1 TSC1 PHF6 NOTCH3 SOCS1 ARL6IP5 CYGB HIC1 BMP2 RB1 ACVR1C EPHB4 PHLPP1 IQGAP2 TNFSF9 ADPRH ARHGAP29 DUSP5 TSC2 ANP32A BICRA RACK1 TCF7L2 KLF6 IRX1 IGF1 RNH1 BCL6B APAF1 IDH1 TXNIP EPHA1 CDO1 PTGDR FAT4 CD82 CADM3 ABCG2 LSAMP DEFB1 EXTL3 MIA CAMTA1 MAP4K1 LIMD1 NRCAM CEBPD BMPR2 TNFRSF10B GORAB ANAPC1 FOXL2 MDC1 CHEK2 TFAP2A ESRP1 DUSP26 HRG HINT1 INTS6 ADAMTS9 MIA2 TGFBI CST6 SALL2 LEFTY1 CDH13 RASSF10 PTPA KLK10 CUL1 CUL5 CDCP1 SEMA3F AJAP1 CEBPA OLFM4 BBC3 ARF1 DPP4 CTNNBIP1 BANP GALR1 CNN1 RBM38 PPP2R1B SOX7 STARD13 SLC5A8 PDGFRL LMNTD1 DSP CSMD1 NKX2-8 PACRG RPL11 ZBTB4 SHPRH EPB41L3 PCDH10 PTPN11 ZYX PLA2G2A PLAAT2 CCDC154 AKR1B1 RASSF5 TSC22D1 RASAL2 MEN1 SLC39A1 SRGAP3 FHIT SP100 KLF5 FBXO31 DAB2IP WNT5A EPAS1 TP63 WIF1 DICER1 BCORL1 ANGPTL4 IL17RD IGFBP5 PYHIN1 MT2A GANAB PFN1 EGR1 SAA1 MCPH1 TRIM15 SPRY2 VHL TNFAIP3 CRIPTO BLM LITAF PTPN13 SEC14L2 VEGFA ERBB4 HDAC3 ZMYND10 FOXA1 DCLRE1A COP1 PHOX2A CXCL14 ZFP36 PTPN12 MYO18B CPNE7 MAP3K4 NR2C2 DAB2 PPP2R5C ZDHHC2 RASL10A SIAH1 HTRA1 VIL1 DNAJA3 PRKAA1 RARB ZMYND11 TET2 NUMB KLF4 NUAK1 SDHA INPP4B MCC PDSS2 DNMT3A SOCS3 MYBBP1A CXCL12 PAWR EZH1 TOPORS ATF3 BTG2 ECT2 SMCHD1 NF1 UNC5D PPM1L BRMS1 NINJ1 GKN2 IKZF2 CHD1 GATA5 BRF1 LRRC3B PPM1A RHOA EHD3 BHLHE41 WDR48 MAPK9 SELENBP1 SYT13 FXN RPL10 PHB1 DACH1 TP53 PPP3CC TNFRSF12A SPARCL1 ZBTB18 PHLDA3 TSLP HTATIP2 LHX4 CMTM5 CDKN2C DNAJB4 PLEKHO1 BNIP3L CDK2 IRF4 PRKAR1A CSRNP1 PANO1 RB1CC1 PALB2 MT1M KRT19 BRD7 CIC SPINK7 TAT GUCY2C PHC3 TTF1 SERPINB5 CSF2 FOXO4 PGRMC2 PRKCD TIPE2 SKP2 ISG15 PINX1 TOM1L2 IRAG1 TFPI2 TBL2 PDLIM4 CAT CTNND1 UNC5A DOK3 UFL1 TP53INP1 ZFP82 SALL4 ESR1 DOK2 ITGB3 PLCD1 CCNC NAPEPLD FOXP1 ARHGEF12 CDC73 MOB1A BTG3 PCGF2 SLC39A4 BCR TAGLN PLA2G7 MAT2A GADD45GIP1 LATS1 SMARCA2 HTRA3 COPS2 PPARG CDH17 DENND2B STK11 DCUN1D3 KDM3B GJA1 NCOA4 IGFALS MADD DLG1 TMPRSS11A ERRFI1 STAT3 SPINT2 DACT1 ATM DCC KDM6A USP12 PTPN2 PHLPP2 PARP1 CIZ1 BASP1 SIRT3 RBM4 PLAGL1 PBRM1 FOXO1 ASXL1 EEF1A1 ARID2 IKZF3 CCN2 ZNF382 RAB25 RASSF3 MFSD2A RPL5 TRIT1 TCF4 MAP2K4 TMEFF2 DNAI7 CNTNAP2 CDH4 FBXO25 TMEM127 BARD1 RIGI MAL SH3GLB1 AHR RNF8 CAV1 ALOX15 SPARC PCDH9 RBMX FHL1 NEDD4 TP73 DFFA SFRP4 RASSF4

Column: jci-135-181671-s224.xlsx-Sheet1-GeneSymbol
Genes (15): CIITA CALR TAPBP HLA-B TAP1 PSMB9 HLA-A B2M PSMB8 CTSS HLA-C PDIA3 CREB1 CTSL TAP2

Column: jci-135-181671-s225.xlsx-Sheet1-GeneSymbol
Genes (985): CSN3 ETV2 LRRC52 PCSK4 MCMDC2 C2orf78 CT55 PLAC1 CRACD NOBOX TTLL2 CXorf66 VCX3B VRTN ACP4 OR8B2 DNAH8 DDX43 NUTM1 TTLL6 TEX29 CCDC157 TMEM95 GOLGA6A DNAJB8 RAD51 DYRK3 DEPDC1 SPMIP9 IQCJ SPACA3 C5orf47 CIMIP2C NUF2 GAGE12J ESX1 DAW1 FATE1 TRIML2 SPAG6 TESMIN TMEM31 C10orf67 FBXL13 SPATA24 DPPA4 TEX30 DCAF12L1 TTLL10 UBL4B H2BW1 AKAP3 NLRP4 PPP1R36 TTLL9 KIF4B FOXB1 LRRC27 SLC52A3 SMCP MYO3A WDR64 ADAM30 DNAAF6 DNAI7 ZSCAN5B SPACA1 MAGEB6 AURKA ZNF705D CBLN1 SPACA4 CDC25A RNF148 XAGE3 TFDP3 ASB9 FAM9A CBY2 TEX11 DNAAF8 TSSK1B DMRT1 RPA4 TNP1 WDR88 NBPF4 M1AP PAPOLB TKTL2 GDPD4 C16orf96 DRC10 CATSPERT GJA8 IL13RA2 TSACC FAM9C SSX1 PSMA8 PRAMEF14 GINS1 SPATA9 CT47A6 AIPL1 ZNF716 CCDC166 ACR C10orf53 MAGEB2 SPATA17 CDCA5 SPATA22 DPEP3 GAGE12D CLPB CAGE1 ADAD2 COX8C ASZ1 NAA11 SYCP2 TRIM60 NMBR LHX8 TBATA PAGE5 GUCA1A KIF2C CDKN3 NLRP8 LY6K CFAP92 KCNV2 OR4N2 CIMAP1D ADIG CFAP107 C22orf23 UBQLN3 BEND2 TEX26 ZCWPW1 HORMAD2 CCDC150 GRK4 SMIM21 TEKT4 KNL1 PRAMEF12 LIN28A LRRC71 OPRM1 H3-4 ADAM18 ZNF560 KIF18A TIMD4 HJURP AUNIP TEX12 SLC26A8 ACSBG2 CATSPER1 PRSS37 AKAP14 NANOS2 MOS KLHL35 CCDC83 USP26 CCNA1 KRT33A SPATA19 CCDC185 IZUMO2 C1orf146 MBD3L5 CIMAP1C NKX2-8 EDDM3A MYCBPAP CCT6B UBE2U MSH4 CCDC62 SOX30 PAGE2B TUBA3E FOXR2 PRR23B SGO2 DEUP1 IL31 RPGRIP1 OR7E24 MAGEB18 TAF7L MND1 HHIPL2 TTC21A PLAC8L1 ODAD2 PDHA2 DCAF4L1 PJVK MAEL AKR1E2 ADAD1 LRRIQ1 KRT25 TGIF2LY VCX ACTL7B C4orf51 FRMPD1 LIPJ ACTL9 ACRV1 CXorf58 HMMR ADAMTS20 FSHR FLACC1 STPG3 FKBP6 SAMD15 SSX7 TSKS DDX20 STK31 WDR87 SPMIP7 GOLGA8G MEIOB GOLGA6B TUBA3C RAD51AP2 SPATA4 ZPBP CCDC169 STAG3 C5orf58 SSX2IP HENMT1 CFAP57 BUB1B PIH1D2 CCDC34 PRR27 SSX2 OR2C3 LRRC74A FBXO47 SPATS1 CCER1 DBF4 ZPBP2 SDK2 DMRTB1 SPATC1 KCTD19 SAG GARIN1A PASD1 BTBD18 RNF133 CT47B1 GRID2 HSF2BP PAGE1 RFPL4B MNS1 SLC9B1 CCIN TMCO5A ZC2HC1B KIF24 ITPRIPL1 KDM4D CCDC38 AQP5 ACTL7A MS4A14 IZUMO1 SHCBP1L LRWD1 PLK4 FIMP1 CIMAP1A NOXRED1 MAGEA9B AKAP4 SGO1 GLIPR1L2 HSD17B3 ARRDC5 NT5C1B RFESD PLAAT1 KRT33B CETN1 PIAS2 MROH8 ANKRD55 CSH2 GIP ACTL8 ELOA2 TPPP2 SOHLH2 PTTG1 SLC6A2 RGS22 KCNU1 PKMYT1 TEX36 IL13 ACSM4 C20orf141 C9orf57 DRC5 SLC9C2 ODF4 TXNDC2 MTFR2 FBXO24 SYCP3 ZNF683 GAPDHS KRT72 ENTHD1 CAPN11 CCDC158 ADAM32 ALLC RHOXF2B ZC2HC1C OTOA CNBD2 RBMY1E ZNF541 MORN3 OR6F1 CFAP300 GPX5 BARHL2 PNMA5 ATP8B3 FNDC8 ZMYND12 AK8 PPP1R42 RNASE13 DUSP21 MAGEA4 IGF2BP1 DNALI1 SPATA31G1 GOLGA6C OR1C1 SYNGR4 PIWIL1 RTP2 GARIN1B HIPK4 TEX13B TMEM89 H2AP PROCA1 KPNA2 NEUROG2 SPAG11A FSCB SLC30A3 GABRR1 DTL FAM81B SHOC1 SLC9C1 TSGA10 HERC5 FSIP1 GK2 TOMM20L SOFU1 FBXO15 TTC23L SLC22A16 NKAPL DRICH1 PRR23C ZNF679 FOXN4 HBZ FSCN3 LYZL2 C10orf62 SPACDR PFN4 SYCP1 RSPH6A DDX53 CCDC136 LDHAL6A RNF17 LOXHD1 VCX3A HSF5 CFAP210 GARIN2 HDGFL1 CATSPERG MAGEB1 OIP5 ZIM3 LDHAL6B TSPY1 SPDYE4 NOX5 C12orf42 CCDC27 EFCAB5 HEMGN LIAT1 RBMY1F FAM229B PAGE2 KIF15 PRAMEF2 PDZD9 TEX47 RBM44 TTLL13 FANCD2OS CCDC54 SAXO4 DAZL PRDM7 FAM186B TMEM202 LYLDT1 STPG4 GNAT3 CPXCR1 TEKT3 SPMIP5 SPANXC DMRTC2 IL5 HORMAD1 DEFB125 ZMYND15 SYCE2 MEIG1 BTG4 SPEM2 ZIC5 TTC29 PRSS58 FAM181A SPANXA2 PRSS55 PABPC3 DKKL1 SIGLECL1 C3orf22 TRIM49 FAM133A CSAG1 MAGEC1 TEX19 PRAMEF6 TERB2 ROPN1B C7orf33 DYNLT2 SLC1A6 XKR3 PANX3 OR8A1 GPR55 MMP20 RSPH10B2 IQCF1 PIWIL3 AHRR SPATA31A6 OAZ3 PRDM14 OR11A1 TMEM217 MORC1 SRSF12 DNAAF1 CLDND2 CCT8L2 RAD9B MAGEA1 OBP2B TENT5D CABYR TACC3 TSPY2 ZFP42 BSX TPD52L3 BPY2 LYZL4 SAGE1 RIBC1 CKS2 PCDHA9 IRGC HROB OOEP TPRX1 SLC22A14 C5orf52 HES3 H1-7 PAOX DCST1 GNAT1 CST9L RBMY1B DEFB119 IHO1 XKR9 MEX3B ARL13A RAB41 DLGAP5 EPPIN EID3 BEND4 PGK2 TEX15 PFN3 IZUMO4 HSFY2 TRIML1 PKD2L2 BHLHE23 PDCL2 CFAP53 CNBD1 DDIAS CATSPERE DYDC1 MAK C12orf60 NUP210L FBXO39 NPAP1 GAB4 IQUB GTSF1L GAGE1 POU4F1 MROH2B WFDC11 ROPN1 TRIM43 POU5F2 CCDC42 HTR7 PATE3 CLEC4C LRRC18 ZNF165 SH2D7 SPATA3 C1orf56 SPANXN3 EGR4 TEX101 TBL2 AGBL5 ARGFX BRDT PRND CATSPER3 QRICH2 EME1 NLRP11 BPIFA2 TUBA3D COX7B2 COX6B2 CRYBA4 CBX2 ZNF479 MAGEB3 MBD3L1 C20orf173 CCDC110 CDC25C AURKC NCAPH CAPZA3 SLC25A2 EFCAB3 ZFAND4 PRSS38 CENPU ABHD1 KLF17 CABLES2 DCAF4L2 PHF7 FMR1NB CFAP299 CNGA2 SSX5 CTAG1B DDX25 SPATA32 SYCE1L TBC1D26 ZNF705A FTHL17 PHOSPHO1 SPATA31H1 CENPH TKTL1 CDCA8 NEK10 PBK SYCE1 C10orf120 CRISP1 FEZF1 ZNRF4 EFCAB6 FBXW10 LRGUK CFAP43 TMCO2 MAGEA8 FAM217A RNASE11 POM121L2 LUZP4 GBX1 KRT26 KRT28 RNF113B PPEF1 DMBX1 FOXR1 TPTE2 TMPRSS7 SLFNL1 AANAT NEK2 MAGEB10 SPMIP4 CDY2B SCAND3 INSL3 LGALS13 SMC1B WFDC3 CMTM2 TRIM71 EZHIP BRIP1 C11orf65 OPN5 H1-8 PRR30 UBE2S OR4N4 CFAP58 ADCY10 RPL39L TEX35 SPATA16 OR2H1 OLAH SPATA12 GLIPR1L1 ARMC3 YBX2 CNTD1 GTSF1 POTEM LELP1 AXDND1 OOSP2 FANK1 PPP3R2 CPA5 PIWIL2 IQCF3 RAD21L1 MYO1H PRR22 DIAPH3 TGM7 XAGE5 LRRIQ4 TEX44 ADAM7 ZDHHC19 BCL2L14 ERICH6 CD200R1L CHCT1 SPZ1 TDRD10 SUN3 MS4A6E CIMIP2A ARHGAP28 CFAP100 ADAM2 DDX4 ZBTB32 FAM194C EXD1 CCDC70 ORC6 MAGEB16 PRPS1L1 DRC2 SPANXN5 MAGEA6 WBP2NL MTNR1B MAGEA11 ANKRD45 MAGEA2B FAM170B ADAM20 CT47A1 ABCC12 TMPRSS12 TRIM42 PSORS1C1 C16orf86 PXT1 POTEH CGB2 ROPN1L EPHA8 BUB1 GALNTL5 PATE2 LRRIQ3 FTMT OTP TCP11 TROAP WDR93 CRYGC GSG1 C6orf52 POU4F2 REDIC1 SYCE3 PRR19 TMEM270 ANKRD7 ZMYND10 TEX38 MYBL2 RPL10L SPMIP10 TRIM17 SLC36A3 MLF1 TEX55 ASB17 TTK PRAMEF1 PNLDC1 OR4M1 DPPA3 WDR62 NBPF6 TP53TG3B PCP2 TSPY3 FBXO43 GDF9 LRTM3 SPA17 NLRP7 TDRD5 SPPL2C POTEC DNAJC5B BANF2 SPDYA GARIN5A CCDC116 DRC7 BRME1 FHAD1 PLK1 STARD6 PLSCR2 SLCO6A1 HEATR4 ASF1B ARMC12 TULP2 IGF2BP3 GKAP1 IL21 MOV10L1 MAJIN DPPA2 ACRBP CSN2 EQTN USP50 CMTM1 CFAP141 PENK CFAP96 PRSS21 DCAF8L1 GOLGA6D CT83 POTED LYZL1 EPHA6 FAM187B MAGEC2 TTC16 TSPYL6 GPX6 TDRD12 SPACA5 WFDC6 INSL6 GARIN5B CIB3 BEAN1 FAM186A ZAR1L MAGEA10 ADGB TEX14 RGSL1 MFSD6L CABS1 SPINK2 ZSWIM2 SPATA31E1 L1TD1 PRDM9 SPATA33 VCX2 DEFB126 TSPY4 SEPTIN4 OR56A3 CSNK1A1L TDRD6 FAM47C LEMD1 C11orf42 TRIM36 CT47A9 DMC1 C1orf141 DNAJC5G UBQLNL CCNB2 MEIOC SSX3 HSPA4L CHODL ADAM29 ACTRT2 FAM221B C9orf153 H1-6 SPATA45 MAGEA3 RNF32 PLCZ1 DMP1 FABP12 PRAME CTCFL CBLL2 CCDC15 SPAM1 PPM1J TGIF2LX CDCA2 CDC45 CT47A10 PRSS54 BOLL LDHC CCDC89 KIAA1210 TMEM232 OXCT2 SLC6A16 CLEC12B FAM9B CIMIP6 DEFB123 SAXO5 OR3A2 TEKT5 CIB4 RHOXF1 PRDM13 TSBP1 C1orf94 TPX2 CCDC63 SPMAP2 PRM2 KASH5 NLRP5 TLCD3B NR6A1 INCA1 UTF1 CDKL4 MAGEA12 ODF2 CT47A2 SOHLH1 SPATA46 TSSK6 PRKACG LRRC73 RIBC2 USP29 HMGB4 FNDC11 CLSPN YPEL1 GAGE2A DYNLRB2 GUCY2F TCP10L GGN SACK1F C9orf43 RBMXL2 RBMY1J C16orf90 CSTL1 ZC3H11D C22orf42 LALBA NME8 ELSPBP1 ATP1A4 RTL9 GARIN4 CRISP2 RBMY1A1 DPPA5 FAM170A C4orf17 STKLD1 KLHL10 SAXO1 SIRPD TSPAN16 PKDREJ LIN28B TOP2A SPATA31F1 TDRD1 TCL1B RBM46 REC114 FAM228A TRIP13 SPACA9 OR13C3 LCA5L

Column: jci-135-181671-s226.xlsx-S2-gene
Genes (18): HLA-DMB HLA-DOA HLA-DPB1 HLA-G HLA-DMA HLA-DRA HLA-DQA2 MICB HLA-A HLA-F HLA-C HLA-E HLA-DQA1 HLA-B HLA-DRB1 HLA-DPA1 HLA-DRB5 HLA-DQB1
